Paper: PMC12480705
Source: Rummagene, which extracts columns of genes from supplementary tables. Genes are given as human symbols even where the study used another organism, and not in the table's order.

Column: 41598_2025_Article_18945.nxml-Table_2-Sample_code
Genes (7): F5, F9, ATP5PF, F7, F8, F2, F3

Column: 41598_2025_Article_18945.nxml-Table_3-Sample_code
Genes (8): F9, F3, ATP5PF, F5, F7, F2, F8, MAX
